Gene lists read by software from the paper's tables and supplementary files (Rummagene). Names were converted to human gene symbols, whatever the organism studied; row order is not kept.

Genes (9): ATP5PF F10 F11 F2 F3 F5 F7 F8 F9
Column: molecules-30-02878.nxml-Table_2-Formulations; molecules-30-02878.nxml-Table_4-Formulation; molecules-30-02878.nxml-Table_6-Unnamed_0; molecules-30-02878.nxml-Table_7-Formulation

Genes (7): ATP5PF F10 F11 F5 F7 F8 F9
Column: molecules-30-02878.nxml-Table_3-Blend_of_Total_Population_with_Specific_Size_Dimensions

Paper: PMC12251352
